Paper: PMC8901436
Gene lists read by software from the paper's tables and supplementary files (Rummagene). Names were converted to human gene symbols, whatever the organism studied; row order is not kept.

Column: 41590_2021_1124_MOESM6_ESM.xlsx-4c-Unnamed_2
Genes (186): NEURL3, NAP1L5, ZFP36L2, TRAF4, TNFAIP3, FAM110A, ICAM1, RNF157, SLC32A1, H4C4, SNX18, IFRD1, EGR1, TOB1, NUDT4, NDEL1, TRA2A, NR4A1, RAMP3, SLC38A1, SOCS3, NFIL3, UBC, GADD45G, ZC3HAV1, ARL5B, MORF4L2, SLC1A5, SLC15A2, MAFF, JUND, SPTY2D1, NFKBIE, ORAI1, PIM3, PLK3, TIPARP, TXNDC11, ZFP36, SMAD7, GNA13, CENPA, TUBB2A, MAP3K8, DUSP5, IER5L, ZMAT4, KLF13, HSPA5, SYTL3, TACSTD2, SLC25A3, BAMBI, EPRS1, SUB1, STK17B, FTH1, IER2, LDLRAD4, KDM2B, IMPACT, IL13, CHRNE, AMD1, FOSB, PNRC1, EMD, ARL4A, TSC22D1, ISY1, DNAJB1, H2AC8, CITED2, FAM43A, MAP1LC3A, HSPH1, NUDT18, PER1, TM2D2, H1-0, PHLDA1, CXCL10, SLC38A2, RHEB, NR4A3, MALT1, NRBF2, CXCL2, FOSL2, DNAJA1, SDC4, NUP98, HK2, H1-2, ABT1, SGK1, CDKN1A, HERPUD1, CD320, HSP90AA1, MAST4, JUN, NFKB1, IER3, CWC25, ELL2, KPNA1, HILPDA, CEBPB, AREG, ARL5C, NFKBID, PIM1, ADRB1, HSPA8, ARF4, CSRNP1, SOCS1, EGR4, ZFAND5, P2RY10, ERRFI1, WSB1, LIN54, COQ10B, ATP5MK, USP36, RGS2, EVI2A, DENND4A, CLK1, TNFAIP2, VPS37B, H2AC6, RRAD, REL, IER5, UBALD2, NINJ1, ODC1, ZFP36L1, UHRF2, BIRC2, INSIG1, H2AC25, PEDS1, CCNL1, JUNB, PTP4A1, H3-3B, SAMD11, NRIP3, PURB, TOB2, ATF3, IFNAR1, KLF6, PPP1R15A, CD69, CCSAP, GLA, GEM, RGS1, ARID5A, RASL11B, VEGFA, NR4A2, DNAJB9, CDK11B, PRDX6, NFKBIA, DUSP1, NABP1, MED31, BHLHE40, SIK1, BTG1, GADD45B, SQSTM1, GADD45A, VGLL4, KLF4, ISCA1, GZMB, BTG2, FOS

Column: 41590_2021_1124_MOESM6_ESM.xlsx-4c-Unnamed_11
Genes (182): HNRNPK, ACP3, PTPRCAP, GRINA, RBM5, VIM, MBD3, FUS, LRRC1, LUC7L3, TSPAN2, PHF14, ZCCHC7, ATRX, UPF3B, BPTF, R3HDM1, LY6E, PSMA4, SLC44A2, RCSD1, MBNL1, ANKRD44, PTBP3, STX2, SREK1, DOCK10, TMEM126A, CREBZF, APBB1IP, ARMC9, ZC3H7A, PREX1, PLEKHA7, CRIP1, HRAS, SUCLG1, STX16, ANXA2, ANKRD28, KRCC1, POLR1F, OGT, AHR, ABR, ZC3H14, MDM4, RBL2, RBCK1, TCF7, DLST, USP24, PSMB5, TOP2B, CELF1, PHC3, TPRG1L, ARHGAP5, NDUFB9, KLRD1, SBNO1, THEMIS, RALBP1, TESPA1, IKZF2, LMNA, CLCN3, CTNND2, ARGLU1, MAT2B, UQCC3, SCAND1, CD52, ATXN7L3B, TTC14, SMIM15, RNF111, S100A10, NKG7, GRAP2, HNRNPR, EID1, ZCRB1, SASH3, RFX7, PNISR, PDAP1, CCND3, DDX17, ELK4, TPR, TIMM13, MACROH2A1, RLF, NDUFB7, DDX50, TTC3, PRPF39, MAPK11, GPR141, LTB, TARDBP, GPATCH8, LGALS1, RASGRP4, LCK, TSC22D4, TNFSF8, PPP3CB, REXO2, DCTN2, TMED9, PRPF38B, SRRM2, PLEKHA5, SCD5, TMEM234, LGALS3, MYL6, RHOH, MYH9, SP100, PAN3, PRKACB, CX3CR1, MYCBP2, LYST, CD2AP, HOOK3, BTBD7, KDM2A, TTC7A, PITPNA, ARHGAP30, DNAJC10, NCBP3, PPP3CA, MACF1, SERP2, KRIT1, RINL, ANKRD12, SF3B3, LAMTOR4, DENND1C, SH3BGRL3, USP34, DHX9, PTPRC, CELA1, SIRT3, SENP6, ALKBH1, LNPEP, ADCY7, SRP19, CFLAR, GATAD2B, CD37, TOMM5, CD244, TRPM7, DNAJC1, CABIN1, ATP8B4, HPSE, NDUFB10, RAPGEF6, NSD1, SNRNP70, PABPN1, VAMP8, PSMA1, LUC7L2, CNOT1, FUT8, ACTR3, TIA1, CLIC1, ATP11B, UCP2, SCAF11

Column: 41590_2021_1124_MOESM6_ESM.xlsx-4c-Unnamed_20
Genes (189): TK1, COX5A, MCM5, FKBP2, CISD1, RPLP0, DTL, NOP10, ATP5PF, DPY30, RNASEH2C, YBX1, CENPE, TOP2A, ERH, HNRNPAB, PMF1, ATP5IF1, DUT, HMGB3, HMGN1, NHP2, PKM, RBBP7, DCTPP1, HPRT1, DBI, SMC2, UBE2S, CENPM, DNAJC9, TPI1, DNMT1, UHRF1, HMGB2, ATAD2, RPA3, POLE4, ATP5MC1, CENPF, TIMELESS, MKI67, DHFR, MCM6, NUSAP1, REXO2, PCNA, HNRNPD, RBBP4, EIF1AX, SNRPF, NASP, NDUFB7, CDK4, CDK1, H2AX, NCAPG2, RFC2, LSM6, RPA2, NDUFAB1, PPIA, PSMB2, ALYREF, KRTCAP2, LMNB1, ABRACL, ENY2, RACGAP1, LGALS1, E2F1, SET, LSM5, NME1, ACTB, SDF2L1, TXN, TACC3, RFC4, RFC3, HMGB1, COXFA4, PTMA, PDIA6, CRIP1, NRM, NAP1L1, MCM2, CENPW, PFN1, SNRPD1, TOPBP1, GMNN, PRIM1, RRM2, MCM4, SNRPA1, SLC25A5, RPS27L, S100A10, MANF, TIPIN, H2AZ1, ASF1B, SMC1A, BOLA2, HINT1, USP1, POLA1, TPX2, MCM7, EIF4A1, HNRNPF, SPC25, BIRC5, TUBA1B, NPM1, RBM3, TYMS, H1-5, RAD51AP1, TMPO, PRC1, PRDX4, LSM3, EIF5A, RANBP1, CBX3, SIVA1, MRPL18, H2AZ2, SLC29A1, ANP32B, SLBP, SNRPD2, CLIC1, S100A11, NOP58, YWHAH, SRSF2, PLP2, CDC20, CDCA3, NUDC, SMC4, COX7A2, CCNB2, MCM3, UQCRQ, STMN1, DTYMK, HELLS, SPC24, MAGOH, GINS2, PTTG1, HMGN2, SNRPB, UQCR10, COX5B, TUBB, EZH2, CSRP1, RAN, HDGF, CALM1, PA2G4, CKS1B, UBE2C, ATP5MC3, PRDX1, CDCA7L, TCF19, SNRPE, HPF1, IL22, SYCE2, CLSPN, LIG1, GAPDH, CDCA8, HAT1, CCDC34, BANF1, COX7C, TAGLN2, H2AC8, DEK, VDAC3

Column: 41590_2021_1124_MOESM6_ESM.xlsx-4c-Unnamed_29
Genes (178): RCN3, CD160, FAM3C, HAVCR2, CHMP2A, CXCL2, TAGLN2, CRTAM, RASGRP1, R3HDM4, GPX4, U2SURP, NUB1, UQCR10, ICE1, ADIPOR2, EDF1, ATP1A1, THY1, CYBA, MAT2B, SLC16A11, SBNO1, RGS10, NEK7, BHLHE40, TNIK, CD96, SMARCA5, SYS1, COPS4, TESPA1, LTA, MED10, FTO, IKZF1, RSBN1L, PPIC, SEMA6D, ATP5F1E, RBM25, TMEM123, RAMP1, SRGAP3, FMNL3, CD82, IL2RA, CCDC12, KMT2E, CUL5, GZMB, ABHD12, NPTN, TENT5A, R3HDM1, ITGAE, NDUFB9, STT3B, EIF4G3, MBP, FOXN3, SCN1B, SNX3, CD74, BSG, TNFRSF9, SPSB1, FNBP1, ZNF318, CTSW, CTR9, EMB, MYCBP2, RBP4, COTL1, SRPK2, PTPN6, FAAH, MARK2, TLE3, LITAF, ZFYVE27, IL2, CD83, TMEM176A, GM2A, CUX1, SKIL, NBEAL1, PNKD, OSTF1, ZYX, ANAPC11, ROCK1, EEIG1, AQR, CCL1, COXFA4, GGT5, CDK13, NCF4, MRPS6, MYL6, TGFB1, SVBP, PMEPA1, MAPKAPK3, XCL1, GRAMD1A, IRF8, HCST, CRLF2, RASA2, CDH1, DGKD, NDFIP1, CALR, SDF4, TNRC6A, SHISA5, RNF149, CST3, MDH1, TMSB4X, SLCO3A1, RHOF, MYH9, USP39, RHOH, TMEM128, YIPF5, PRKCB, BTBD7, COG7, B2M, GPR146, TSPAN9, CEBPZOS, ZBTB20, PHF14, GRAMD1B, PSMB10, ELK4, SPP1, YWHAB, RAMP3, PSME2, EPB41L2, TAB2, TAF6L, RPL7L1, PTP4A2, SCAND1, UBE3C, RPN2, GNGT2, TGFBR2, LIMD2, PARP8, SDC4, NRGN, IL2RB, LTB, IFNG, ZNRF1, GSKIP, GFOD1, LAPTM5, CTNNB1, HOPX, CYTH3, SOAT1, NIBAN1, KIT, LAG3, ARFGEF1, PPP6R1, AHR

Column: 41590_2021_1124_MOESM5_ESM.xlsx-3j-Unnamed_2
Genes (141): VIM, MCM7, TPM3, SUMO1, BIRC5, ACADM, H3C4, BTG1, EHD4, ADD3, SMN1, EGR3, PDLIM1, NFKBID, ENO3, NFKBIA, MYO1G, RWDD1, H4C1, UCHL5, TPI1, ZFP36L1, ELK3, MAPRE1, HNRNPH1, SUMO3, HSPD1, LMNA, CSNK2A2, KLF2, SLC35C1, NDFIP1, CHCHD10, RPS27A, AP1M1, ACTB, CCND2, MYL6, HSPA8, HSPA1B, VDAC3, IVNS1ABP, PRICKLE3, CD9, EIF5, GEMIN6, HDGF, PPAN, ENDOD1, CD160, RABGGTB, EIF5A, HSPA1A, ZDHHC6, SEC11A, GSPT1, EDF1, LGALS1, HNRNPA2B1, EPHX1, ADSS2, RGS16, GTPBP4, PPTC7, H2BC21, GNL3, ITM2A, PPIF, LSM3, MORF4L1, CYTIP, PTPN6, NFYB, EMP3, CD28, PLP2, NACA, ZYX, IRF2, PRR13, NT5E, ANXA2, RPS15, NIP7, UBLCP1, ZRANB2, COQ5, PPIC, PKP4, SFXN1, PGLYRP1, RNF19A, PGP, DARS1, PFKP, PRRC1, CTSW, DDIT4, ISY1, AK2, CD69, CISH, KLHDC2, SLC38A2, XCL1, SHMT1, PPP2CA, LCP1, NASP, SH2D2A, ACAA2, NUP205, UCK2, MLF2, MED14, NRGN, UMPS, RASA3, SDCBP, HSF1, CYP51A1, PRKCH, MSN, UBE2K, DNAJB1, ARPC5, RBBP7, EZH2, EIF4G2, GTF2F2, GADD45G, TPM4, PGK1, GLIPR2, WDR75, TAGAP, SLC29A1, IGF2R, EIF4A2, CLK1, LTB

Column: 41590_2021_1124_MOESM12_ESM.xlsx-3e-Unnamed_2
Genes (363): FYN, LIMK1, TLR3, CCR2, C8G, UBB, STING1, PSMD4, TAB3, MASP2, PRKACB, PLCG1, RNF31, PSMC1, RELA, MAP2K6, BRK1, NOD1, PRKCD, HMGB2, PSMB9, LCP2, CTSS, PSMD8, FCER1G, PLCG2, C4B, CD80, BTRC, LSM14A, SLA2, MIF, PSEN1, CCL5, VAMP7, ACTR2, TNIP3, UBE2N, MAP3K7, PSMA8, PSMD10, PRKCB, TNIP1, ADORA2B, HAVCR2, IL2, PSMB5, IKBKG, PTEN, RPS27A, RPS6KA5, CLCF1, PSMA4, RIPK2, AIM2, NCK1, ARPC3, FADD, ANXA1, TRAF2, ELMO1, SUSD4, CD46, LY96, TICAM1, CADM1, PSMC3, MYO10, ITK, TAB2, UNC93B1, ACTG1, BAX, WAS, TRIM6, SLC11A1, RIPK1, MAP3K1, CD28, LYN, MYD88, CFP, PSMB11, PAK1, LAT, KLRK1, RPS19, IFNG, CD79B, BLK, UBE2D3, MAPKAPK3, EP300, MYO1G, PSMB6, BTK, WIPF2, PSMD3, CTSB, UBA52, YES1, TANK, TLR9, ARPC2, RAF1, CRTAM, CD36, PIK3CD, TNFRSF14, RARA, TNIP2, IFIH1, HSP90B1, PAXIP1, EXOSC3, PHB1, JAK3, ZAP70, CD4, GAB2, HRAS, RELB, S100A14, NFKB1, BCL2, ELMO2, MED1, CYFIP2, GBP5, RASGRP1, PSMD6, WIPF1, IL13, PSMB4, MAPKAPK2, C1QBP, PIK3CA, FBXW11, PDE4D, CD74, BIRC3, PSMC5, CTLA4, CACNB4, TGFB1, CASP8, PSMD12, CUL1, VAMP8, SKAP1, STK11, PVR, IL23A, LIME1, UBE2K, STAT6, PRKCE, ITCH, RSAD2, PSME2, POLR3G, CD3E, IRAK4, ARPC4, PSMD13, PLEKHA1, PSMD1, RIGI, TBK1, IRAK1, TIRAP, PSMB7, LGALS9, NRAS, PAG1, PSMA7, PSMB1, PYCARD, GPLD1, CSK, B2M, FZD5, COLEC11, TRAF3, DENND1B, HMGB1, CGAS, MALT1, UBC, VAV3, LAX1, RAC1, CD3G, PTAFR, ADA, TEC, UBE2D1, THY1, KLK7, SKAP2, STOML2, ADAM8, KRT1, PTK2, PSMD11, PTPN6, PSME3, IFNK, UNG, CD79A, LAMP1, PIK3R2, INPP5D, NCOR2, PSMA1, BCL10, ZBTB1, FOXP3, RFTN1, CD14, TGFB2, WASL, NFATC2, TLR6, PLA2G6, PIK3C3, CREBBP, PRKACA, PGLYRP1, MYB, ABL1, TRAT1, CARD11, IKBKB, MASP1, IKBKE, ACTR3, PTPRC, SOCS5, CLU, PSMC2, SRC, IRF7, PLSCR1, TNF, ARPC1A, THEMIS, CD40, VAV2, PDPK1, RBCK1, IL4, MAPK1, STX7, PSMB2, PSMD7, POLR3F, PSMD9, IL6ST, PGLYRP2, XBP1, CD226, PTPRJ, NFKBIA, PIK3AP1, F2RL1, PSMB10, C2, PSMC6, KLHL6, EIF2AK4, PSMB8, LAT2, SASH3, IL27RA, PAK2, HCK, SPPL3, CRK, NCKAP1L, IRF3, IL23R, CCR7, UBE2V1, PSMA5, PSMF1, AP1G1, FYB1, IL1B, CD3D, ACTB, TNFAIP3, POLR3D, LTA, RPS6KA3, POLR3C, ARPC5, BAIAP2, GATA3, PRKD2, TAB1, PSMD2, TXK, PSMC4, PLD2, CYLD, MAPK3, MYO1C, HSP90AB1, PIK3CB, HSPD1, TBX21, LGMN, ICAM2, TRAF6, PSMA2, CHUK, IRAK2, SNX4, ABI1, PDE4B, PSMA6, IL12RB1, TNFRSF21, HSP90AA1, KRAS, PSMD5, SIRT1, NR4A3, NCKAP1, PSMD14, SPG21, WASF2, MSH6, PSME1, NCKIPSD, LAG3, PSMB3, ITGB2, GRB2, POLR3B, MAVS, PSME4, NLRC5, BCAR1, CYFIP1, PRKCZ, VAV1, PIK3R1, STAT5B, CD247, PRKCQ, TNFRSF13C, GRAP2, ARPC1B, PIK3R4, CNPY3, XCL1, PSMA3, CDC42, LCK, SIN3A, BIRC2
